Paper: PMC11223299
Gene lists read by software from the paper's tables and supplementary files (Rummagene). Names were converted to human gene symbols, whatever the organism studied; row order is not kept.

Column: 13046_2024_3095_MOESM2_ESM.docx-0-Gene
Genes (16): FGF19, METTL16, GRIN2D, IGF2BP1, CYB5R2, METTL14, CMTM6, GAPDH, METTL3, LOXL2, CABLES2, HMGCS2, NGFR, ADIPOR1, PCTP, NME4
